Source: Rummagene, which extracts columns of genes from supplementary tables. Genes are given as human symbols even where the study used another organism, and not in the table's order.

Genes (390): ABHD2, ABHD4, ABL1, ACTG1, ADAMTSL1, ADCY10, AFP, AKT1, AKT2, AKT3, ANGPTL2, ANGPTL4, ANKRD13C, ANXA2, ANXA5, APOBEC3G, AR, ARHGDIA, ARHGDIB, ARHGEF7, ATF4, BAD, BAG1, BAG4, BAK1, BAX, BCAR1, BCL2, BCL2L1, BCL2L11, BCL2L15, BCL2L2, BDNF, BID, BIN1, BIRC3, BIRC5, BMF, BMP6, BNIP3, BNIP3L, BRAF, BRCA2, BRMS1, BSG, BST2, BUB1, BUB3, CALR, CASP10, CASP2, CASP3, CASP6, CASP8, CASP9, CAV1, CBL, CCAR2, CCDC178, CCDC80, CCN1, CCN2, CCN6, CCND1, CCR7, CD151, CD24, CD36, CD44, CD63, CDC25C, CDCP1, CDH1, CDH2, CDH3, CDK1, CDK11A, CDK11B, CDKN1A, CDKN1B, CDKN2A, CDKN3, CEACAM1, CEACAM3, CEACAM4, CEACAM5, CEACAM6, CEBPB, CEMIP, CFLAR, CHEK2, CLDN1, CLU, COL13A1, COL4A2, CPEB2, CPT1A, CRIPTO, CRYAB, CRYBA1, CSK, CSNK2A1, CSPG4, CTBP1, CTNNB1, CTNND1, CTTN, CXCL12, CXCL8, CXCR4, CYCS, DAP3, DAPK1, DAPK2, DLG1, DOCK1, DYNLL2, E2F1, EDA2R, EDAR, EDIL3, EEF1A1, EEF2K, EGF, EGFR, EIF2AK3, ELANE, ELK1, ENDOG, EPHA2, EPHB6, ERBB2, ETV4, EZH2, EZR, F10, F3, FADD, FAS, FASLG, FASN, FBLIM1, FER, FGF2, FN1, FOXC2, FOXO3, GDF2, GLI2, GLO1, GLUD1, GNE, GRHL2, GSTP1, HAVCR2, HGF, HIF1A, HK2, HMCN1, HMGA1, HMOX1, HRAS, HRC, HSP90B1, HTRA1, IFI27, IGF1, IGF1R, IKBKG, IL17A, IL1RAP, IL6, ILK, INHBB, IQGAP1, IRF6, ITGA2, ITGA3, ITGA4, ITGA5, ITGA6, ITGA8, ITGAV, ITGB1, ITGB3, ITGB4, ITGB5, ITPRIP, KDM3A, KDR, KL, KLF12, KRAS, LAMA3, LAMB3, LAMC2, LATS1, LDHA, LGALS1, LGALS3, LMO3, LPAR1, LRP1, LTB4R2, LTF, MAD2L1, MAP2K1, MAP2K2, MAP3K1, MAP3K7, MAPK1, MAPK11, MAPK3, MAPK8, MAVS, MCL1, MDM2, MEGF11, MET, MGAT5, MMP11, MMP13, MMP2, MMP9, MNX1, MSLN, MTA1, MTDH, MTOR, MUC1, MYBBP1A, MYC, MYH9, MYO5A, NAT1, NFE2L2, NOTCH1, NOTCH3, NOX4, NQO1, NRAS, NTF3, NTRK1, NTRK2, NTRK3, OLFM3, PAK1, PAK2, PAK3, PAK4, PARP1, PBK, PDCD4, PDCD6IP, PDGFB, PDGFRB, PDK4, PDPK1, PHLDA2, PIK3C2B, PIK3CA, PIK3CB, PIK3CG, PIK3R1, PIK3R2, PIK3R3, PIN1, PLAT, PLAU, PLAUR, PLG, PLK1, PPARG, PPP1R13B, PPP2CA, PPP2R1A, PPP2R2A, PPP2R2D, PPP2R5A, PRDX1, PRDX4, PRKACA, PRKCA, PRKCI, PRKCQ, PRKD1, PRP4K, PTEN, PTGS2, PTHLH, PTK2, PTK2B, PTK6, PTPN1, PTPN11, PTRH2, PXN, PYCARD, QSOX1, RAC1, RACK1, RAD9A, RAF1, RANBP9, RB1, RBFOX2, RBL2, RELA, RHOA, RHOB, RHOC, RHOG, RIPK1, ROCK1, RPS6KB1, S100A4, SATB1, SCRIB, SDCBP, SEMA7A, SERPINA1, SERPINB1, SERPINE1, SESN1, SESN2, SESN3, SETD2, SFN, SFRP1, SH3GLB1, SHC1, SIK1, SIK2, SIRPA, SIRT1, SIRT3, SKP2, SLC2A1, SLC39A6, SLCO1B3, SMAD4, SMAD7, SMARCE1, SNAI2, SOD2, SP1, SPIB, SPINK1, SPP1, SRC, STAT3, STK11, TAGLN, TCF7L2, TFDP1, TGFB1, THBS1, TIAM1, TIMP1, TLE1, TLE5, TLN1, TLR3, TNC, TNFRSF10B, TNFRSF12A, TNFRSF1A, TNFSF10, TP53, TP73, TPM1, TRAF2, TRIM31, TSC2, TSG101, TUBB3, TWIST1, UBE2C, VEGFA, VPS37A, VTN, XAF1, XIAP, YAP1, YWHAZ, ZBTB7A, ZEB1, ZEB2, ZNF304, ZNF32
Column: IANN_A_2548042_SM4303.xlsx-Supplementary_Table_S1-Supplementary_Table_S1_Anoikis-related_genes

Paper: PMC12366518
